Paper: PMC9481545
Gene lists read by software from the paper's tables and supplementary files (Rummagene). Names were converted to human gene symbols, whatever the organism studied; row order is not kept.

Column: 41598_2022_Article_20010.nxml--Target_genes
Caption: Primers for mouse IL-4, IL-10, IL-1**7**  Primer sequences were used in the studyGATA3FOXP3RORγT-betIL-4IL-10IL-17AIFN-γTGF-ββ-actin
Genes (6): FOXP3, IL4, GATA3, IL17A, IL10, TBX21
